Paper: PMC12089390
Gene lists read by software from the paper's tables and supplementary files (Rummagene). Names were converted to human gene symbols, whatever the organism studied; row order is not kept.

Column: 41419_2025_7710_MOESM1_ESM.pdf-10-Gene
Genes (7): CD44, CISD1, CD36, GAPDH, CD24, PROM1, CAT

Column: 41419_2025_7710_MOESM2_ESM.pdf-39-SOX2
Genes (5): NOTCH1, SOX2, CD24, NANOG, GAPDH

Column: 41419_2025_7710_MOESM2_ESM.pdf-40-CD24
Genes (7): GAPDH, CD24, SOX2, NANOG, CD36, NOTCH1, CD44
